Paper: PMC8386117
Gene lists read by software from the paper's tables and supplementary files (Rummagene). Names were converted to human gene symbols, whatever the organism studied; row order is not kept.

Column: Table_4.XLSX-Sheet1-EntrezSymbol
Caption: 5A. Sixty proteins displayed padj < 0.05, with one having a padj < 0.01 (**Supplementary Dataset 4**)  Click here for additional data file
Genes (57): FGF6, KIF23, NOTCH2, RGMA, AREG, IL4, MMP14, UBE2G2, SERPINA10, SLITRK1, IL10RB, FLRT3, NCAM1, RET, PSMA1, NCK1, SIGLEC7, IL3RA, PSMA6, PDE9A, FGF16, UBE2L3, SST, IL6R, SEZ6L2, NGF, IL17F, PLXNB2, SLITRK5, PDE3A, DAPK2, EEF1B2, DHH, PDGFRA, TYK2, DNAJB1, FLRT2, VIP, PPIB, CADM1, ETHE1, MAPK9, RTN4R, HJV, HAT1, PAK3, ERBB3, TNFRSF12A, IL10RA, TLR2, ARID3A, TSLP, RPS6KA5, IL27RA, ROBO2, IL17RC, NRCAM

Column: Table_3.XLSX-Sheet1-EntrezGeneSymbol
Caption: level of biomarker over the course of surgery between the POD and non-POD groups (**Supplementary Dataset 3**)  Click here for additional data file
Genes (1219): FCN1, TAGLN2, IGF1, ADSL, DSC2, CA10, APOE, RELT, DCTPP1, KDR, PDGFC, ICOS, LRP8, HSD17B10, IFNGR2, PLA2G7, IL36A, IL36R, ACVR1B, JAG1, IFNG, PF4, PKM, PLA2G2A, ISG15, SLPI, CDNF, CHI3L1, MAPK11, CD244, CD36, ADAM9, SELL, INS, GNLY, IMPDH1, GDI2, CLU, SEMA6B, CCL27, SCARF1, IFNL1, JAG2, FCGR2A, GSN, HGFAC, C3, CD207, PSMA6, EGF, PEBP1, STUB1, CXCL5, BIRC5, CTF1, BMPR2, IL11, F2, TFF2, TFF1, ANXA2, MIA, IL20, SGTA, GH1, CD38, CDH3, PRKCB, NBL1, MAP2K1, CDKN1B, SIGLEC7, NUDCD3, SPINT2, NAPA, CRLF2, CNTF, HDAC8, GPI, KLK6, FGF17, PTK2, HINT1, ARID3A, APOA1, CTLA4, MDK, PARK7, BMP6, IL1R1, PRSS22, PGF, BGN, MRC2, TACSTD2, HNRNPA2B1, FSTL3, IL17RA, HSPA1A, SOD1, CCL3L1, TXNDC12, PTPN6, PGD, TNNI2, IL23R, GDF2, IL9, NTF4, TPM2, METAP1, CSF3, CHRDL1, TG, C1QBP, WFIKKN2, CNTN2, ENG, COL8A1, B2M, BCL2L2, ESR1, XPNPEP1, TNFRSF13C, IL4R, EFEMP1, TYRO3, FLRT2, ZNRF3, CXCL1, CA9, KPNA2, IGFBP7, REN, DIABLO, GZMB, FGF9, RET, FETUB, PLA2G5, F7, STK16, KLKB1, MMP9, GDF11, DKK1, IL18RAP, EPO, PAFAH1B2, CD84, TNC, LCORL, PTK6, TK1, CCL4L1, EPHA5, FGF6, SERPINE2, CDH12, KLK5, PYY, AGT, MASP1, KLK8, PLXNC1, KEAP1, HCK, EREG, CCL23, LGALS3, MRC1, STIP1, PRKCZ, ADGRE2, HIBADH, INHBA, VTN, RTN4R, MMP17, SERPINA5, CD59, SERPINF1, CXCL6, JUN, PRKCQ, VTA1, C5, ESD, PIK3CG, PRDX6, SERPINA10, RPS3, AKR7A2, EHMT2, IFNA10, IL1B, SERPINA4, PPIE, EIF4H, MAPK12, IFNAR1, CA6, TNFSF8, PGAM1, CYCS, ENTPD5, GRAP2, FGR, IL13, PLAU, GHRL, SLAMF7, CLEC11A, JAML, PCSK9, FABP1, PDE3A, PECAM1, GPC6, HNRNPK, CFI, COTL1, RPS7, SERPING1, MATK, CFH, ADAMTS15, CPNE1, DDR2, ANP32B, RARRES2, CRYZL1, CCL28, PLA2G10, NCR1, FGF10, AREG, MUC1, H2AZ1, MSN, PRTN3, LIFR, NAMPT, CCL19, SHH, LIN7B, LGALS8, PTEN, NPPA, PDGFA, NCAM1, RPS27A, MAP2K2, COLEC12, DYNLL1, LGALS7, GRN, TNFRSF4, TFF3, SMAD2, IFNA7, IL24, CFP, H2AC25, NCK1, IGF2R, CNDP1, LYN, ANGPTL4, LYVE1, TGFB3, LILRB1, NRG1, CDH2, IFNL2, APOL1, CAMK2D, HIF1A, NAGK, SAA1, CCL5, PRSS2, STK17B, F5, UNC5D, PON1, FGF8, DCN, DLL4, ETHE1, TLR2, ERP29, CAMK2B, HNRNPAB, ENTPD3, CHST2, CDC42BPB, SERPINA1, DNAJC19, PPIA, MPL, IL17RD, CCDC80, MAPK13, KLK4, VEGFD, IRF1, FGFR2, HDGFL2, PPY, FLT3LG, CST5, KRT18, UFC1, GSTP1, LILRB2, XCL1, VSIR, AFM, LTA4H, ACP5, PPID, CD47, FGF12, EFNA5, CTSE, DSCAM, CRIPTO, TF, ISLR2, AHSG, PSME1, IL3RA, MAPK8, LTBP4, METAP2, FGF18, SOD2, HGF, RETN, CA4, GPT, CDH6, AMIGO2, TNFSF18, ACVRL1, HHLA2, EPHA3, IFNGR1, TKT, S100A4, AK1, CLEC4M, MFRP, LUM, IL25, KREMEN2, MATN3, LTF, BTK, CST7, TNFRSF11A, KIR2DL4, IL33R, BMPER, IL34, MAPT, UBC, CSF1R, MAPK3, CASP3, DUSP3, RASA1, MDH1, MMP12, EPHA2, APOM, FOLH1, ADIPOQ, IL20RA, JAM2, UBE2L3, IL10, GDF5, CFHR5, IL1RN, VEGFA, CDON, CST6, BCAN, FLRT3, CCL2, CSF2, CCL13, SPINT1, EDA2R, HBEGF, BMP1, POSTN, IGFBP4, CRTAM, CD4, ELANE, CTSB, SHC1, TP53, KLK12, ARG1, CMA1, LTA, SELE, BCL2A1, EPB41, SEMA5A, CLEC7A, HAVCR2, IL1R2, FAM107A, NACA, LTBR, MMP10, YWHAQ, NID1, AMN, FCGR1A, CTSA, SFN, SLAMF6, ULBP2, NRG4, NOG, NOTCH2, PRSS1, NCR2, IL22RA1, IGFBP3, MAPK14, IL16, HSPB1, FGF5, CD226, BDNF, KIR3DS1, CPB2, LRIG3, TIMP2, TNFSF13B, THBS1, PRKCD, CRK, NTRK3, NMT1, IL3, FST, HIPK3, SNCA, VAV1, CDC37, EPHB6, PRKCA, MAPK9, TNFSF11, ASAH2, CFB, FAS, CHIT1, CTSV, F3, PAK5, EIF5A, CAT, VEGFC, PROS1, PRKACA, IDE, STAT6, CD33, ADGRG5, FGF7, CD83, GPD1, CSF3R, CAPG, ICAM3, TPSG1, IL36B, IL18R1, MICB, TNFRSF1B, KIR3DL2, ADAMTS13, CPE, ANGPT2, HSPD1, ALB, CASP10, IGFBP1, PPP3R1, FGFR1, MBD4, PRDX1, DKKL1, BOC, LYZ, SERPIND1, BCAR3, NSFL1C, EFNB1, TNFRSF19, KLK3, CRELD1, TLR4, PRL, H3C1, ROBO3, PDGFRA, FGF19, PDE5A, GFRA2, VWF, CKM, SPARCL1, TGFBR3, IL22RA2, DPP7, IL5RA, FCER2, DYNLRB1, EFNA3, ANXA1, NR1D1, EPHB4, C6, UBE2I, LRRTM1, PA2G4, S100A7, LAYN, GFRA1, HAMP, EPHB2, MPO, CCL16, SHBG, SPOCK2, CCL22, NOTCH3, LSAMP, SEZ6L2, FAM107B, SPOCK1, IL10RB, PROC, FAP, PSME3, SNX4, GFRA3, INSR, FCN3, CCL20, KPNB1, CCL8, IGF1R, ROBO2, GPC3, CHST6, SKP1, AKR1A1, PSMD7, ADAMTS4, BRF1, APOD, KLK7, IL19, PDE4D, NTF3, IL7R, FLRT1, HEMK2, PFDN5, CNTN5, IL12RB2, CTSC, MST1, SIGLEC9, DAPK2, REG1A, CST3, RAC3, DCTN2, FSTL1, CHEK1, FGFR4, CCL3, FAM3D, PPIF, SOST, BMX, JAK2, SERPINA7, DBNL, PLA2G1B, OSM, CHEK2, ADAMTS5, NTN1, TIE1, LRPAP1, CD300C, ATP5F1B, MMP13, ERAP1, CNDP2, CCL24, DSG1, PAPPA, MFGE8, C1R, NID2, ANXA6, HMGCR, YWHAB, RSPO2, RBM39, IL17RC, SELP, CSK, CNTN4, ICOSLG, IFNB1, GNS, ERBB2, YWHAZ, CCL11, CD5L, AGRP, PDE1A, AZU1, CSF1, CKAP2, SIRPA, CTSS, USP25, TPM1, GCKR, LRRTM3, SPARC, CD48, IL4, CXCL11, MATN2, CALR, IMPDH2, UNC5C, LCN2, ADAM12, STAT1, CD209, MST1R, SCARB2, ULBP1, THBS4, SCT, ENO1, CST4, A2M, IL10RA, RSPO3, STC1, DNAJB1, GAS1, ERBB3, POR, GP1BA, PRKCI, MAP2K3, BCL6, IL17B, GSTA3, SYNCRIP, LEPR, KNG1, AMH, FUT3, S100A9, VCAM1, TNNI3, SBDS, TNFRSF6B, GDF9, EDA, MAP2K4, EEF1B2, PTPN11, IL22, CXCL16, EGFR, MDM2, IGFBP6, EIF4A3, C9, RNF43, GCG, CRP, ANGPT1, HSD17B1, CASP2, TNF, CRISP3, PDK1, ALCAM, MB, TNFRSF10A, GZMA, TEC, FGF2, NCR3, KLRF1, TNFRSF8, CA3, MMP14, MET, CBX5, CCNB1, FGF1, FABP3, S100A6, BAD, NRCAM, CTSZ, TNFRSF14, MED1, PIANP, ENTPD1, TGFBI, TNFRSF1A, CTSG, NR3C1, NTN4, BMPR1A, ACE2, ITIH4, EFNA4, AURKB, IFNA2, KIT, ATP5PO, BTC, CXCL10, TGM3, FGG, TIMP1, GRK2, SNAP25, EIF4G2, PRSS3, PCSK7, PGK1, ROR1, EPHA1, CAMKK1, UBE2N, CCL1, FRZB, IL13RA1, AFP, MAPK1, MMP16, CKB, AIP, STAT3, PRDX5, GZMH, LGMN, IL2, HK2, BGLAP, CSRP3, CST2, SERPINA6, RPS6KA5, SH2D1A, PTHLH, NPPB, CD177, PAK6, MAPKAPK5, MMP2, PSPN, PIGR, IL17F, TNFRSF18, CDH5, PGLYRP1, IL7, IL18BP, CDH1, MMP1, CHST15, L1CAM, PRSS27, DLL1, F10, FGF4, ANXA5, STAB2, ENPP7, SFRP1, FGFR3, CCL15, NME2, TPSB2, NRP1, AURKA, PDE9A, LY9, HSPA8, SPTAN1, FGF16, IL5, PTGS2, SEMA6A, KAT6A, PAK3, BMP7, ADAMTS1, PDE11A, ACP1, HP, ING1, ARTN, ADCYAP1, TNFSF15, SIRT2, TNFRSF12A, ECE1, AGER, GREM1, NAAA, NEGR1, CST1, PDCD1LG2, TBP, IL27RA, SERPINC1, CCL7, TIMP3, KLK13, PDGFRB, LDHB, LGALS3BP, PPA1, BCAM, TNFRSF10B, CTSF, OLR1, AIMP1, CD63, ICAM2, IL6R, RAN, RXFP1, GDF15, IL2RG, SMPDL3A, PPIB, FCGR2B, TGFB2, TPT1, CA7, PDXP, MAPKAPK3, LMAN2, RGMB, IDS, PPBP, SERPINA3, IGFBP5, HSP90AB1, BCL2, ULBP3, ANK2, PES1, RNASEH1, MMEL1, PROK1, SORCS2, HMOX2, TNFSF9, AKT2, CTSH, IGFBP2, BIRC7, LRRK2, ESAM, ABL1, HAT1, ESM1, CD93, PDIA3, BCL2L1, XRCC6, WIF1, CXCL13, SLITRK5, C7, HS6ST1, JAM3, FASLG, CCL18, PCNA, CX3CL1, MYC, HK1, TMPRSS15, CXCL9, KLK11, HPX, CD200R1, ICAM1, FTCD, LY86, LCMT1, CFC1, GPC2, IL17A, NME1, CSNK2A1, CAMK1D, COMMD7, AIF1, F9, TGFB1, CADM3, MMP8, LGALS4, SERPINF2, MCL1, FN1, OCIAD1, ICAM5, RAC1, OLFM4, CD109, FGF23, HMGN1, CNTN1, CYP3A4, CAST, CD80, VIP, H1-2, WFIKKN1, TBK1, PLAT, PTPN2, ARSA, FGF20, SCARF2, CFL1, ANGPTL3, RPSA, REG4, BST1, CA13, CLIC1, LMNB1, APOB, PEX5, LGALS9, SEMA3A, MSR1, LRP1B, SRC, IL1A, TNFRSF13B, WNK3, FER, CCN6, C2, TOP1, DHH, SFTPD, PIM1, PTN, IL17D, CD70, YWHAE, SLITRK1, IL2RA, TGFBR2, EPOR, SPP1, MICA, RGMA, CD163, CXCL12, CDH15, TNFSF12, COL23A1, SERPINE1, HAPLN1, TNFRSF10D, DDR1, UFM1, POMC, MIF, RPS6KA3, SPON1, SIGLEC1, ASGR1, SMAD3, CA1, OPCML, GAPDH, TNFAIP6, YES1, SST, PDPK1, CD274, ARPP19, ARSB, LCK, GRB2, H2BC21, CAMK1, IBSP, MEPE, OMD, PLK1, LYPD3, TPO, KIRREL3, TNNT2, FYN, CD200, FCRL3, CHL1, CLC, LGALS2, FLT3, WNT7A, APCS, EIF5, SECTM1, CD27, FLT4, F11, DSC3, NGF, IL37, SIGLEC6, UBB, ZAP70, SEMA3E, FUT5, NTRK1, PIAS4, RB1, RAD51, CCN4, LPO, CA2, SIGLEC14, FCGR3B, RBP4, KYNU, PLXNB2, IL15RA, NOTCH1, ADM, PLA2G2E, IL17RB, CCL26, IDUA, CCN2, DDX19B, SNRPF, KLK14, FABP5, TSLP, CFD, IL12RB1, PLG, CADM1, CD22, S100A12, TPI1, TYK2, BPI, MMP7, CMPK1, EFNB3, MBL2, CLEC1B, AGR2, CD86, EIF4EBP2, FCAR, CCL14, GRP, DDC, EPHA10, BIRC3, SET, PI3, GP6, ACY1, LRP1, BSG, PSMA2, MSTN, DKK3, APP, ANG, SSRP1, BMP10, PTH, CCL25, SUMO3, MAPKAPK2, NTRK2, STX1A, TNFSF4, TNFSF14, IL1RAPL2, EPS15L1, SCGB2A1, GDNF, PDXK, HRG, GHR, MMP3, NLGN4X, CEBPB, GFAP, PSMA1, THPO, SOD3, HPGD, CAMK2A, CD40LG, IL6, LDLR, IL6ST, SPHK2, RPS3A, ERBB4, NXPH1, THBS2, NRXN1, FAM3B, COLEC11, EDAR, ALDOA, TNFRSF11B, MSLN, LAG3, NRXN3, PDE2A, PDGFB, KLRK1, LEP, OAS1, TPM4, TYMS, NANOG, UCHL1, ANGPT4, RSPO4, TNFRSF17, COL18A1, CTSD, IL1RAP, PRLR, KRAS, GOT1, DYRK3, ENO2, PDE7A, SMOC1, HAAO, KIF23, SPHK1, DKK4, PRKCG, ABL2, TFPI, CHGA, SLC25A18, ECM1, P4HB, PTPN1, PLAUR, LBP, HJV, CCL21, HMGB1, DPT, EFNB2, GPC5, CHKB, TEK, ACAN, TNFRSF21, GPNMB, BID, CD55, UBE2G2, PLCG1, CNTFR, TNFRSF9, HTRA2, PGM1, CCL17, EFNA2, MYBPC1, CXCL8, FCN2

Column: Table_2.XLSX-Sheet1-EntrezGeneSymbol
Caption: greatest overall fold-decrease in the postsurgical state, with a padj = 1.34 × 10–6 (**Supplementary Dataset 2**)  Click here for additional data file
Genes (80): IL4R, IL1A, MDH1, IL5, PDXP, IL20RA, IL17F, IMPDH1, ADSL, CKB, HK2, ALDOA, TNFRSF19, TNFRSF4, DCTPP1, CCL21, PDE11A, IL18RAP, GNS, TNFSF15, TNFSF12, CCL7, MPL, IL13RA1, CXCL6, CCL8, LDHB, CXCL5, CNTF, GSTP1, HAAO, IL36B, GPI, MSTN, ACY1, IL17A, EPOR, IL36A, CCL22, HMOX2, CXCL11, CKM, ENO1, PPBP, CCL28, PKM, TKT, CCL27, PAFAH1B2, PGD, ARG1, FASLG, PTGS2, CCL19, ENTPD5, PTEN, GH1, TPI1, CAT, PDE5A, CCL4L1, CXCL9, CXCL12, PLA2G1B, CCL11, PLA2G2A, IL17B, TNF, ENO2, CA3, CCL25, PRLR, IL12RB2, PRL, IL9, IL13, CD70, PDE1A, IL7, CXCL10

Column: Table_1.XLSX-Sheet1-EntrezGeneSymbol
Caption: whose levels differed most dramatically between the preoperative and postoperative states (padj < 3e10–6; **Supplementary Dataset 1**)  Click here for additional data file
Genes (87): GZMA, CXCL12, CCL11, H2AZ1, HSPA1A, GRK2, CXCL10, SEMA6B, CCL23, PDE5A, IL5RA, STC1, FGG, FGF9, XPNPEP1, PLAT, HJV, TIMP1, LPO, HNRNPA2B1, CCL22, F9, NAAA, STAT3, MB, CTSD, PDGFA, CTSF, MAPKAPK2, TNFSF12, CXCL11, ADCYAP1, H1-2, CCL21, TNNI3, LBP, CKM, MED1, PRTN3, TNNI2, GCKR, PTHLH, THPO, WFIKKN1, YWHAZ, CMA1, GPC5, VWF, TGFB3, SAA1, YES1, PGD, TNFRSF1B, ECE1, S100A9, CTSV, CCL28, FSTL1, ANGPT2, COLEC12, IL33R, PKM, CCL8, BMP1, CHI3L1, H2BC21, RETN, IGFBP2, IL6, CSF1, XRCC6, MAP2K2, GNLY, SERPINA5, IBSP, PDE11A, RBM39, NLGN4X, SPARCL1, PAPPA, NOG, ALDOA, ASGR1, MAPK14, H3C1, TNFRSF1A, MIA
